Paper: PMC4409080
Source: Rummagene, which extracts columns of genes from supplementary tables. Genes are given as human symbols even where the study used another organism, and not in the table's order.

Column: jvh0022-0384-sd1.docx-0-HGNC_Gene_Symbol
Caption: Table S1.Gene selection for Q-PCR assays.Table S2. Genes differentially expressed in gt1-version gt3-infected patients
Genes (8): CDC73 IFIT1 IFNA2 IFNB1 IFNG IFNL2 ISG15 RSAD2

Column: jvh0022-0384-sd1.docx-1-HGNC_Gene_Symbol
Caption: Table S1.Gene selection for Q-PCR assays.Table S2. Genes differentially expressed in gt1-version gt3-infected patients
Genes (42): AGRN ANKRD22 APOBEC3A APOBEC3B ATF3 B3GAT1 BATF2 C2 CA1 CAMP CCL2 CEACAM6 CXCL10 EGR1 ETV7 FFAR2 FOS GFAP HLA-DQA1 HTRA3 IFI27 IFI44 IFI44L IFI6 IFIT1 IFIT2 IFIT3 ISG15 JUP LAMP3 MMRN2 MX1 NUAK1 OAS3 OASL OLFM4 PHLDA2 RSAD2 SERPING1 SIGLEC1 TMTC1 VMO1
